Paper: PMC5399393 (part 8 of 11)
Gene lists read by software from the paper's tables and supplementary files (Rummagene). Names were converted to human gene symbols, whatever the organism studied; row order is not kept.

Column: 12864_2017_3667_MOESM4_ESM.xlsx-Sheet1-CNS_Cranial_anomalies
Caption: We retrieved from the literature [17–2**4**]  Total number of genes of each comorbid condition utilized for this study. Highlighted in blue are ASD sibling disorders. (XLSX 135 kb)
Genes (821): ABCA1 ABCA4 ABCB1 ABCC1 ABCC4 ABCC5 ABCC6 ABO ACE ACTN1 ADAM17 ADCY4 ADH1A ADH1B ADH1C ADH4 ADH5 ADRA1A ADRA2A ADRA2B ADRA2C ADRB1 ADRB2 ADRB3 ADTRP AFAP1 AGT AGTR1 AGTR2 AHCY AHR AIP ALDH1A1 ALDH1L1 ALG9 ALX3 ALX4 AMELX AMT ANKS6 ANOS1 APC APEX1 APOA1 APOA5 APOB APOC2 APOE AQP1 AQP5 ARF6 ARHGAP29 ARHGAP35 ARHGEF12 ARMC2 ARNT ARNT2 ARVCF ASB10 ASL ASPM ASS1 ATIC ATM ATOH7 ATR AUH AURKB AUTS2 AVPR1A AXIN1 AXIN2 B3GAT1 BACH1 BAMBI BARX1 BARX2 BCL2L2 BCL3 BDNF BHMT BHMT2 BIRC6 BLM BMP10 BMP2 BMP4 BMP6 BMP7 BMPR1A BMPR1B BMPR2 BRCA1 BRIP1 BSPRY C12orf56 C1QTNF3 C9orf43 CALCRL CARD10 CASR CAT CAV1 CAV2 CBS CCL2 CCR1 CCR6 CCT3 CD44 CDC7 CDH1 CDH2 CDK5RAP2 CDKN1A CDKN1C CDKN2A CDKN2B CEACAM19 CEBPB CELSR1 CETP CFC1 CHD7 CHDH CHEK2 CHKA CHL1 CHRDL1 CHRNA4 CHUK CKM CLPTM1 CLPTM1L CLU CMA1 CNTN4 CNTNAP2 CNTNAP4 COCH COL11A1 COL11A2 COL1A1 COL27A1 COL2A1 COL4A3 COL4A4 COL5A1 COL8A1 COL8A2 COMT CPAP CRABP1 CRB2 CRELD1 CRHR1 CRISPLD1 CRISPLD2 CRMP1 CRYBA4 CRYBB3 CSMD1 CTH CTNNB1 CUX2 CYBA CYLC2 CYP11B2 CYP1A1 CYP1A2 CYP1B1 CYP26A1 CYP2D6 CYP2E1 CYP3A7 CYP46A1 DAD1 DCAF4L2 DCLK1 DCN DCPH1 DDAH1 DDAH2 DEFB1 DENND1A DHCR24 DHCR7 DHFR DKK1 DLX1 DLX2 DLX3 DLX4 DLX5 DLX6 DMD DMGDH DMXL1 DNM2 DPF3 DPP6 DRD2 DSP DTWD2 DVL1 DVL2 DYRK1A E2F1 EDN1 EDNRA EDNRB EGF EGFR EGR3 ELAVL2 ELN ELOA ELOVL5 EMX2 EPHB2 EPHB3 EPHX1 EPS15 ERBB2 ERCC2 ERCC4 ESR1 ESR2 ESRRB ETV5 EVC EVC2 EYA1 F13A1 F2 F5 FAM120C FAR2 FAS FBN1 FBP1 FBXW4 FGF1 FGF10 FGF12 FGF18 FGF19 FGF2 FGF3 FGF4 FGF5 FGF7 FGF8 FGF9 FGFBP1 FGFR1 FGFR2 FGFR3 FGFR4 FILIP1L FKBP4 FKBP5 FLNB FN1 FNDC3B FOLH1 FOLR1 FOLR2 FOLR3 FOXC1 FOXC2 FOXE1 FOXE3 FOXF2 FOXG1 FOXH1 FOXN1 FOXN3 FOXO1 FOXO3 FOXP2 FRAS1 FREM3 FRMD4A FSCN1 FST FTCD FYN FZD1 FZD10 FZD2 FZD4 FZD7 FZD8 GABBR2 GABRA6 GABRB3 GAD1 GAD2 GADD45G GALC GART GAS7 GATA4 GDF1 GDF6 GGA3 GIPC2 GJA1 GJA8 GJB2 GLB1L2 GLCCI1 GLI2 GLI3 GMDS GNAQ GNAS GNB2 GNMT GNRHR GOLGA1 GPX4 GREM1 GRID2 GSK3B GSTA4 GSTM1 GSTM3 GSTP1 GSTT1 HABP2 HAND2 HAP1 HAS2 HDAC4 HEMGN HFE HGF HIC1 HIF1A HK2 HLA-A HLA-B HLA-DQB1 HLA-DRB1 HNF1A HOXA7 HOXB6 HPN HS3ST5 HSD11B2 HSDL2 HSF2 HSP90AA1 HSPA1A HSPA1L HYAL1 HYAL3 ICA1 IDH1 IFNG IFNK IGF2 IKBKE IKZF3 IL1A IL1B IL1RN IL6 INHBA INHBB IRF6 IRF9 ISL1 ITGB3 ITPR3 JAG1 JAG2 KCNJ2 KERA KIF7 KISS1R KREMEN1 KRIT1 KRT14 KRT18 LAMA4 LCAT LDLR LEF1 LEFTY1 LEFTY2 LHX2 LHX8 LIMK1 LIPC LMX1B LOXL1 LPL LRP12 LRP6 LTBP2 LTBP3 LUM MAF MAFB MAOA MAPKAP1 MAPT MARK4 MAT1A MAT2A MAT2B MBL2 MCPH1 MECOM MECP2 MFAP2 MFN1 MFN2 MFRP MICA MID1 MKX MLH1 MLPH MMEL1 MMP1 MMP12 MMP13 MMP14 MMP2 MMP25 MMP3 MMP7 MMP9 MORN5 MRE11 MSC MSH2 MSH6 MSX1 MSX2 MT-ATP6 MT-ATP8 MT-CO1 MT-CO3 MT-CYB MT-ND1 MT-ND2 MT-ND3 MT-ND4 MT-ND5 MT-ND6 MT1A MT4 MTHFD1 MTHFD1L MTHFD2 MTHFR MTHFS MTR MTRF1L MTRR MUTYH MVB12B MYC MYH11 MYH14 MYH9 MYL2 MYL9 MYOC NAT1 NAT2 NAXE NBN NCK2 NDE1 NECTIN1 NECTIN2 NECTIN3 NEDD9 NHLH1 NIPBL NNMT NOG NOS2 NOS3 NOTCH3 NPPA NPPB NPR1 NPY NQO1 NR3C1 NR4A2 NR4A3 NR6A1 NRG2 NRL NRXN2 NRXN3 NSD2 NT5DC1 NTF4 NTM NTN1 OFD1 OGG1 OGN OLFM2 OPA1 OPTC OPTN OR1K1 OR1N2 OR4M2 OSR1 OSR2 OSTM1 OTX2 OXA1L PAFAH1B1 PAH PAK1IP1 PAK5 PALM2AKAP2 PAPPA PARD3 PARL PAX2 PAX3 PAX6 PAX7 PAX8 PAX9 PBX3 PCMT1 PCMTD1 PCYT1A PDE6A PDGFC PDGFRA PDIA5 PDSS2 PEMT PEX7 PHF12 PHF8 PIAS1 PIAS2 PIPOX PITPNC1 PITX1 PITX2 PKDREJ PKN2 PKP1 PLEKHA7 PLXDC2 PMM2 POMT1 POMT2 PON1 PON2 PON3 PRDM16 PRIMPOL PRKAA1 PRKACB PROK2 PROKR2 PRR20A PRRX1 PRRX2 PRSS35 PRUNE1 PTCH1 PTCH2 PTEN PTGFR PTGS1 PTPN11 PTPN3 PVR QRSL1 RAD50 RAD51 RAI1 RARA RARB RARG RASSF3 RAX RBFOX3 RDX REN RERE RET RFC1 RFTN1 RIMS3 RIPK3 RNF217 ROCK1 ROCK2 ROR1 ROR2 RPGRIP1 RPL12 RPN2 RSPO3 RUNX2 RWDD1 RXRG RYK SALL1 SALL2 SALL3 SALL4 SAR1A SASH1 SATB2 SC5D SCD5 SCML4 SCN3B SCRIB SCYL1 SDC2 SEC14L2 SERINC1 SERPINA6 SERPINE1 SET SH2D3C SHH SHMT1 SHMT2 SHTN1 SIX1 SIX3 SIX6 SKI SLC12A5 SLC19A1 SLC1A3 SLC23A2 SLC25A13 SLC25A25 SLC26A2 SLC2A12 SLC2A14 SLC2A3 SLC30A1 SLC30A4 SLC30A5 SLC39A1 SLC39A3 SLC4A10 SLC6A4 SLC7A11 SLC7A5 SLCO2A1 SMAD1 SMAD2 SMAD3 SMAD4 SMARCA2 SNAI1 SNAI2 SNAP25 SNAP91 SNX16 SNX3 SNX30 SOD1 SOD2 SOD3 SOX1 SOX2 SOX5 SOX9 SP100 SP8 SPAM1 SPARC SPP1 SPPL2C SPRY2 SPTLC1 SRBD1 SRSF3 SRSF5 SRSF9 ST18 STAT3 STAT5B STK32B STOM STRA6 STX18 SULT1A1 SUMO1 SUMO2 SUMO3 SUSD1 SYCP3 TAAR6 TAC3 TACR3 TAP1 TAP2 TBC1D2 TBC1D21 TBK1 TBX1 TBX10 TBX15 TBX21 TBX22 TBX4 TCEAL1 TCF21 TCN1 TCN2 TCOF1 TERT TFAP2A TGFA TGFB1 TGFB2 TGFB3 TGFBR1 TGFBR2 TGFBR3 TGIF1 TGM2 THADA THRB TIMP1 TIMP2 TIMP3 TLR2 TLR4 TMCO1 TMEFF1 TMEM182 TMEM38B TMTC2 TNC TNF TNFRSF10B TNFRSF1A TNIP1 TNNT3 TNS1 TP53 TP63 TP73 TPH2 TRIM14 TRMO TRPM5 TRPS1 TTF2 TTLL11 TTPA TUBA1A TULP3 TWIST1 TXNRD2 TYMS UBE2D3 UBL4A UFD1 UGT1A7 UTP25 VAMP5 VAMP8 VAV2 VAV3 VAX1 VAX2 VCL VEGFA VSX2 WDR36 WHRN WNK3 WNT10A WNT11 WNT3 WNT3A WNT4 WNT5A WNT5B WNT6 WNT7A WNT7B WNT8A WNT9B WSB1 XPOT XRCC1 XRCC3 ZEB2 ZIC2 ZNF189 ZNF202 ZNF219 ZNF385B ZNF431 ZNF462 ZNF469 ZNF618 ZNF644 ZNF714 ZP4

Column: 12864_2017_3667_MOESM4_ESM.xlsx-Sheet1-Communication_Deficits
Caption: We retrieved from the literature [17–2**4**]  Total number of genes of each comorbid condition utilized for this study. Highlighted in blue are ASD sibling disorders. (XLSX 135 kb)
Genes (145): ACOT13 ADAP2 ADRA2A ANKK1 APOC1 APOE AR ARID1B ARNT2 ASPM ATAD5 ATP2C2 ATP7B AVPR1A BCL2 BDNF BRAF C9orf72 CACNA1C CD36 CD38 CDK11A CDK11B CMIP CNTNAP2 CNTNAP5 COL4A2 COMT CRLF3 DAZAP1 DCDC2 DCUN1D1 DEAF1 DGKI DNAAF4 DNAH5 DOCK4 DRD1 DRD2 ELP4 EN2 FAM43A FOXP1 FOXP2 FTO FUS GALT GAMT GCFC2 GJB2 GLRA1 GLRB GNAT3 GNB3 GNG13 GNPTAB GNPTG GRIK1 GRIN2A GRIN2B GRM7 GRN GSK3B GTF2I GUCY1A2 GYPA HTR1D HTR2A IRGM ITPR3 KIAA0319 KIAA0319L KIF24 LRRC37B LRRK2 LRRTM1 LSG1 MAOA MAPT MFSD6 MRPL18 MRPL19 MYO18B MYO5B NAGPA NDE1 NDST4 NEDD4L NF1 NRCAM NRG1 NRXN1 NTAN1 NUAK1 OMG OXT PCSK6 PDYN PLA2G4B PLCB2 POLG PRNP PRRT2 PRTG PSEN1 PTEN PTPN11 RAF1 RCAN3 RIPOR2 RNF135 ROBO1 ROBO2 SAMD3 SERPINA1 SFT2D1 SGCE SHANK3 SIGMAR1 SIM1 SLC26A4 SLC2A3 SLC6A3 SLC6A4 SLC6A5 SOS1 SRPX2 STX1A SYNGAP1 TAS1R1 TAS1R3 TBR1 TDP2 TEFM THAP1 TOMM40 TPH1 TPH2 TREM2 TRPM5 UBAP1 UBAP2 WNT2 ZNF385D ZNF804A

Column: 12864_2017_3667_MOESM4_ESM.xlsx-Sheet1-Conduct_Disorder
Caption: We retrieved from the literature [17–2**4**]  Total number of genes of each comorbid condition utilized for this study. Highlighted in blue are ASD sibling disorders. (XLSX 135 kb)
Genes (104): ACP1 ADAM10 ADORA2A ADRA2A ADRA2B ADRA2C ADRB1 AKR1C4 ALB ANPEP APOE AR ARHGAP15 BDNF BUB1 C1QTNF7 CAMK2A CCK CD4 CD8A CHN1 CHRM2 CHRNA2 CHRNA3 CHRNA5 CHRNA7 CHRNB4 CKAP2L CNR1 COBLL1 COMT CRH CSRNP3 CXCR2 CYP17A1 CYP19A1 CYP1B1 DBH DLGAP3 DRD1 DRD2 DRD3 DRD4 DRD5 EHBP1 EPHB1 ERMN ESR1 FARP2 GABBR1 GABRA1 GABRA2 GABRA3 GABRA5 GABRA6 GABRB1 GABRB3 GAD1 GRIN1 HAAO HSD3B2 HTR1A HTR1B HTR1D HTR2A HTR2C HTR6 INS LEP LRP2 MAOA MAOB MC3R MEMO1 MGAT5 MME MTIF2 NOS3 NRG3 NTSR2 OPRM1 OXT OXTR PENK PNMT PPM1G PPP1R1C PRKCG PRKRA PSEN1 PUS10 ROBO2 SHBG SLC1A1 SLC6A3 SLC6A4 SLITRK1 SRD5A1 TDO2 TPH1 TRIB2 TSHB TTL VWC2L

Column: 12864_2017_3667_MOESM4_ESM.xlsx-Sheet1-Depressive_Disorder
Caption: We retrieved from the literature [17–2**4**]  Total number of genes of each comorbid condition utilized for this study. Highlighted in blue are ASD sibling disorders. (XLSX 135 kb)
Genes (535): AANAT ABCB1 ABCB4 ABCB6 ABCC1 ABCG1 ABI3BP ABLIM1 ACE ACSL4 ACSS3 ADA ADAMTS16 ADCY1 ADCY2 ADCY3 ADCY4 ADCY5 ADCY6 ADCY7 ADCY8 ADCY9 ADCYAP1 ADK ADM ADORA1 ADORA2A ADRA1A ADRA2A ADRA2C ADRB1 ADRB2 ADRB3 AFAP1L1 AGO1 AGT AGTR1 AGTR2 AHCY AKT1 AKTIP ALDH2 ALK ALKBH3 ALOX5AP AMBP ANK3 ANPEP APAF1 APC APOA4 APOE APOO AR ARFGEF3 ARRB1 ASIC1 ASMT ATF7IP ATP6V0A1 ATXN3 AVP AVPR1A AVPR1B AXIN2 BCL2 BCL9 BCR BDNF BHLHE40 BHLHE41 BICC1 BMAL1 BMAL2 BMP5 BMP7 CACNA1C CALCA CAMKK2 CAT CCK CCKAR CCKBR CCL2 CCL24 CCR6 CD3E CDH13 CDH17 CDH7 CFAP91 CHAT CHL1 CHRFAM7A CHRM2 CHRNA3 CHRNA5 CHRNA7 CHRNB4 CLASP2 CLOCK CMTM8 CMYA5 CNOT3 CNP CNR1 CNR2 CNTF CNTNAP2 COMT CPLX1 CPLX2 CPM CPOX CREB1 CREBBP CREM CRH CRHBP CRHR1 CRHR2 CRP CRY1 CRY2 CSF2RB CSGALNACT1 CSMD1 CSMD2 CSNK1D CSNK1E CTLA4 CTNND2 CTSD CUX1 CXCL8 CYP11B2 CYP1A2 CYP2C19 CYP2C9 CYP2D6 CYP3A4 DAOA DBH DBP DCANP1 DDC DGCR8 DGKH DIO1 DIO2 DISC1 DMTF1 DNMT1 DNMT3A DNMT3B DPP4 DRD1 DRD2 DRD3 DRD4 DTNBP1 DTWD1 DVL2 EGF EGFR EGR1 EHD3 ELP3 EMP1 EMX2 ENPEP EPHB1 ERBB4 ESR1 ESR2 FAAH FABP2 FADS1 FADS2 FAM135A FASN FAT4 FGF14 FGF2 FGFR2 FIGN FKBP5 FOXP2 FREM3 FTO FZD3 GABRA2 GABRA3 GABRA6 GABRB3 GABRD GABRE GABRG2 GABRP GABRQ GAD1 GAD2 GAL GBA1 GCH1 GCNT2 GDNF GFAP GFRA1 GLS2 GMIP GNAS GNB1L GNB3 GPBAR1 GPR37 GPR50 GPRC5B GPRIN2 GPX1 GRIA1 GRIA2 GRIA3 GRIA4 GRID1 GRIK1 GRIK2 GRIK3 GRIK4 GRIN2A GRIN2B GRIN3A GRIP1 GRK5 GRM1 GRM2 GRM3 GRM7 GSK3B GSTM1 GSTT1 GYPB GZMK HDAC5 HMGB4 HOMER1 HP HPSE HSPA1A HSPA1B HSPA1L HTR1A HTR1B HTR1D HTR2A HTR2B HTR2C HTR3A HTR3B HTR3C HTR3D HTR3E HTR5A HTR6 HTRA1 HTT IDO1 IDO2 IFNG IFNL3 IFNLR1 IKBKE IL10 IL11 IL18 IL19 IL1A IL1B IL1RN IL2 IL20 IL24 IL4 IL6 IRS1 ITIH1 ITIH3 ITIH4 KCNIP4 KCNJ6 KCNK2 KDR KLK8 KMO KPNA3 KYAT3 LEF1 LEP LGI1 LGSN LHPP LPO LSAMP LTA LTA4H M6PR MACROD2 MAGI1 MAGI2 MAOA MAOB MAP2K1 MAP2K5 MAPK1 MAPK8IP2 MAPT MC1R MC2R MC3R MCTP2 MDGA1 MDGA2 MED12 MLH1 MMP8 MOB1B MSH2 MT-CYB MT-ND2 MT-ND4L MT-ND6 MTHFR MTMR7 MTNR1B MTR MTRR MYO3A MYT1L NARF NDUFB6 NFATC2 NFIL3 NGFR NLGN1 NLRP3 NOS1 NOS1AP NOS2 NOS3 NPAS2 NPAS3 NPY NQO1 NR1D1 NR1I2 NR3C1 NR3C2 NR4A2 NRG1 NRXN1 NT5C1B NT5E NTRK2 NTRK3 NUP214 NXPH1 OCA2 OPN4 OPRM1 OR4B1 ORM1 OXT OXTR P2RX1 P2RX4 P2RX7 P2RY1 PABPC4L PAM PAPLN PAWR PCLO PCNT PDE10A PDE11A PDE1A PDE1C PDE2A PDE4B PDE5A PDE6A PDE6C PDE9A PDLIM5 PER1 PER2 PER3 PLA2G2A PLA2G4A PLXNA2 POLR3C POMC PON1 PPARGC1A PPM1A PPP1R1B PRDM1 PRKCG PRKCH PRL PRODH PROKR2 PSD PSEN1 PSMB4 PSMD9 PTGS2 PTK2B PTPRR RAI1 RANGAP1 REEP5 RFC1 RFK RGMA RGS18 RGS4 RHBDF1 RHCG RORA ROS1 RPS6KA1 RPS6KA2 S100A10 S100B SACM1L SAT1 SERPINA1 SERPINE1 SIGMAR1 SIRT1 SLC10A1 SLC16A2 SLC17A7 SLC18A2 SLC1A2 SLC28A1 SLC28A2 SLC29A1 SLC29A2 SLC29A3 SLC29A4 SLC2A9 SLC39A4 SLC4A10 SLC5A4 SLC6A1 SLC6A15 SLC6A2 SLC6A3 SLC6A4 SLC6A5 SLC7A4 SLIT3 SMPD1 SNAP25 SNTG2 SOD2 SP4 SPR SRR ST3GAL6 ST6GALNAC4 STAC STAT3 STIM1 SV2B SYN2 SYNE1 TAAR6 TAP2 TBX1 TBX21 TBXT TCF4 TEAD1 TEF TENT5A TFAP2B TFCP2 TGFB1 TGFBR2 TH TIMELESS TIPIN TLR2 TLR4 TMEM243 TNF TOB1 TOMM40 TP53 TPH1 TPH2 TRD TRH TRPA1 TRPV1 TRPV4 TSC2 TSNAX TTC1 TTR UBE3C UCN UCN2 UCN3 USP46 UST VAMP2 VEGFA VIP VIPR2 VPS33B WDFY4 WFS1 WNT7A WWC1 XBP1 YWHAE ZBTB20 ZBTB32 ZEB2 ZNF80 ZNF804A

Column: 12864_2017_3667_MOESM4_ESM.xlsx-Sheet1-Developmental_Coordination_Disorder
Caption: We retrieved from the literature [17–2**4**]  Total number of genes of each comorbid condition utilized for this study. Highlighted in blue are ASD sibling disorders. (XLSX 135 kb)
Genes (90): ABCC1 ABCC6 ADH1B ADRB2 AKR1C2 APOE ARX BRAF CBS CCR2 CCR5 CDK17 CDKL5 CHD7 CHRM2 CLIC2 COMT CYFIP1 DRD2 DRD4 EIF4A3 EN2 EP300 ESCO2 F5 F7 FGD1 FGF9 FMR1 FOXP1 FOXP2 GJB2 GJB6 GRIN3A GRM7 HBB HLA-DRB1 HMOX1 HNRNPU HRAS HTR2A IL1R1 IL4 IL6 KCNJ3 KRAS LGALS8 MAOA MAP2K1 MBD5 MECP2 MID1 MMP1 MMP9 MTHFR MTRR MYH11 NDE1 NIPA1 NIPA2 NRXN1 NSD1 OCA2 PAFAH1B1 PCSK5 PSMB5 PTEN PTGS2 PTPN11 RAB39B RAF1 RNPS1 SETBP1 SHANK3 SLC6A3 SLC6A4 SLC6A8 SMG6 SOS1 STX1A TBR1 TLR4 TNF TUBGCP5 UPF3A VEGFA VIP VPS13B WNT2 ZMYND11

Column: 12864_2017_3667_MOESM4_ESM.xlsx-Sheet1-Diabetes_Mellitus_Type_1
Caption: We retrieved from the literature [17–2**4**]  Total number of genes of each comorbid condition utilized for this study. Highlighted in blue are ASD sibling disorders. (XLSX 135 kb)
Genes (1259): A2M AARD ABCA1 ABCA4 ABCB1 ABCC8 ABCG2 ABL1 ABL2 ABLIM1 ABO ACAA1 ACACA ACACB ACAT1 ACE ACE2 ACP1 ACTA2 ACTN3 ACTN4 ADA ADAD1 ADAM17 ADAM33 ADAMTS13 ADAMTS9 ADD1 ADD2 ADH1A ADH1B ADIPOQ ADIPOR1 ADIPOR2 ADM ADNP ADORA2A ADRA1A ADRA2A ADRA2B ADRB1 ADRB2 ADRB3 AFF3 AFG1L AGER AGPAT1 AGRP AGT AGTR1 AGTR2 AHR AHSG AIF1 AIRE AKR1B1 AKR1B10 AKR1C2 AKT1 ALCAM ALDH2 ALOX12 ALOX15 ALOX5 ALOX5AP ALPK1 ALPK2 ALPL AMD1 ANGPT2 ANKMY1 ANKS1B ANXA11 APBB1 APBB2 APC APEX1 APH1A APH1B APOA1 APOA4 APOA5 APOB APOC1 APOC3 APOE APOL1 APOL2 APOL3 APOM APPL1 AR ARF1 ARHGAP22 ARHGEF11 ARHGEF12 ARL4D ARMC2 ARMS2 ASAH1 ASCC3 ATF6 ATG5 ATP1A1 ATXN2 AXIN2 AZU1 B4GALNT1 BACE1 BACE2 BACH2 BANK1 BCAT1 BCDIN3D BCHE BCL10 BCL2 BCL2L1 BCL2L11 BCR BDKRB1 BDKRB2 BDNF BEND3 BGLAP BID BIRC6 BIRC7 BLMH BLTP1 BMP1 BMP2 BMP3 BMP4 BMP7 BNC2 BRAP BRD8 BSN BTC BTLA BTN2A1 BTN3A2 BTNL2 C1QA C1QTNF6 C2 C3 C4A C4B C5 C6orf47 CA1 CABCOCO1 CACNA1A CACNA1D CALCR CALD1 CAMK1D CAPN10 CAPSL CARS1 CASP12 CASP3 CASP4 CASP5 CASQ1 CASR CAT CBLB CBS CCK CCL2 CCL21 CCL5 CCN2 CCNI CCNY CCR1 CCR2 CCR3 CCR5 CD14 CD226 CD274 CD28 CD2AP CD34 CD36 CD38 CD4 CD40 CD40LG CD44 CD48 CD55 CD58 CD69 CD82 CD9 CDC123 CDH11 CDH12 CDH13 CDH20 CDH22 CDK11A CDK2 CDK5 CDK6 CDKAL1 CDKN2A CDKN2B CEBPA CEBPD CELSR2 CENPW CEP135 CEP162 CEP85L CETP CFAP410 CFB CFH CFHR1 CFHR2 CFHR3 CFHR4 CFHR5 CFLAR CFTR CHAT CHN2 CIITA CISD2 CLCNKB CLEC16A CLEC1B CLIC1 CLU CMA1 CNBP CNDP1 CNDP2 CNP CNR1 CNTF COBL COL11A2 COL1A1 COL3A1 COMMD6 COMP COMT CP CPB2 CPE CPT1A CPT1B CPVL CR1 CREB1 CREBBP CREM CRP CRYAB CSF2 CSK CST3 CTBP1 CTLA4 CTNNA3 CTNNB1 CTRB2 CTSD CTSH CTSK CTSV CUBN CUX2 CX3CL1 CXCL10 CXCL12 CXCL16 CXCL8 CXCL9 CYBA CYBB CYP11B2 CYP17A1 CYP19A1 CYP24A1 CYP26A1 CYP27B1 CYP2C19 CYP2D6 CYP2E1 CYP2J2 CYP2R1 CYP3A4 CYP46A1 DAAM1 DAPK1 DAXX DBP DCBLD1 DCC DCN DCX DDAH1 DDAH2 DDO DDOST DEFB1 DGAT1 DHCR7 DLK1 DLST DMD DMPK DNASE1 DPP4 DRD1 DRD2 DRD3 DRD4 DSE DSEL ECE1 EDN1 EDNRA EDNRB EFR3B EGF EGFL8 EGR2 EGR3 EIF2AK3 EIF4H ELAC2 ELMO1 ELMO2 ELN ELOVL6 ENPP1 ENTPD1 EPHB2 EPO ERAP1 ERBB3 ERBB4 EREG ERRFI1 ESR1 ESR2 F10 F12 F13A1 F13B F2 F3 F5 F7 FAAH FABP2 FABP4 FAM135A FAM167A FAM184A FAM78B FAS FASLG FASN FBXO38 FCGR2A FCGR3A FCRL3 FFAR1 FGA FGB FGF1 FGF13 FGF19 FGF2 FGF21 FGF23 FGFR1 FGFR2 FGFR3 FGG FIG4 FLG FMN2 FN3K FOXM1 FOXO1 FOXO3 FOXP3 FRK FRMD3 FSHR FTO FUT1 FUT2 FXN FYN FZD4 G6PC1 G6PC2 G6PD GAD1 GAD2 GALNT10 GAPDH GAS6 GC GCFC2 GCG GCH1 GCK GCKR GCLC GCLM GCNT2 GDF15 GFPT1 GFPT2 GH1 GHR GHRH GHRHR GHRL GIMAP5 GIP GJA1 GJA4 GK GLIS3 GLO1 GLP1R GLRA3 GLS2 GLUD1 GNAS GNB3 GNGT2 GNPDA2 GP1BA GPAM GPI GPR6 GPX1 GPX3 GPX4 GRB2 GREM1 GRIK2 GRK4 GSC GSDMB GSK3B GSTA4 GSTM1 GSTP1 GSTT1 GTF3C6 HACE1 HADH HAS2 HAS3 HAVCR2 HBB HDAC2 HERC2 HES1 HFE HGF HHEX HIF1A HINT2 HJV HK2 HLA-A HLA-B HLA-C HLA-DOA HLA-DPA1 HLA-DPB1 HLA-DQA1 HLA-DQA2 HLA-DQB1 HLA-DRA HLA-DRB1 HLA-DRB3 HLA-DRB4 HLA-DRB5 HLA-G HMCN1 HMGA2 HMGB1 HMGCR HMGCS1 HMGCS2 HMOX1 HNF1A HNF1B HNF4A HOXD13 HP HPD HPGD HR HS6ST3 HSD11B1 HSD11B2 HSF2 HSPA1A HSPA1B HSPA1L HSPB1 HSPD1 HSPG2 HTR2A HTRA1 HTT IAPP ICAM1 ICAM4 ICOS ICOSLG IDE IDUA IFIH1 IFNB1 IFNG IFNGR1 IFNW1 IGF1 IGF1R IGF2 IGF2BP2 IGF2R IGFBP1 IGFBP2 IGFBP3 IGFBP4 IGFBP5 IGFBP6 IKZF1 IKZF4 IL10 IL11 IL12A IL12B IL12RB1 IL12RB2 IL13 IL15 IL17A IL17RA IL17RB IL17RE IL18 IL18R1 IL18RAP IL19 IL1A IL1B IL1R1 IL1RAP IL1RN IL2 IL20 IL21 IL21R IL23A IL23R IL26 IL27 IL2RA IL2RB IL3 IL4 IL4R IL6 IL6R IL7R ILF3 INAVA INPPL1 INS INSIG1 INSR IRF5 IRF8 IRS1 IRS2 IRS4 ITGA2 ITGA2B ITGA4 ITGAM ITGB2 ITGB3 ITPR3 JAG1 JAZF1 KCNJ11 KCNMA1 KCNQ1 KDR KIF5A KIF6 KIR2DL1 KIR2DL2 KIR2DL3 KIR2DL4 KIR2DL5A KIR2DL5B KIR2DS1 KIR2DS2 KIR2DS3 KIR2DS4 KIR2DS5 KIR3DL1 KIR3DL2 KIR3DL3 KIR3DS1 KIRREL1 KLF11 KLF14 KLF5 KLHDC1 KNG1 KPNA5 LAG3 LAMA4 LCAT LCN1 LCN2 LCT LDLR LEP LEPR LGALS1 LGALS3 LHCGR LIMK2 LIPC LIPG LMNA LMO7 LMOD1 LPA LPAR3 LPL LPO LPP LRAT LRP1 LRP2 LRP5 LRP6 LRPAP1 LRRC7 LTA LTB4R LTC4S LY6G5B LYZL1 M1AP MALT1 MAN1A1 MAP2K4 MAPK14 MAPK3 MAPK8 MAPT MARCKS MBD2 MBL2 MBP MC4R MCAM MCF2L2 MCL1 MCM9 MCTP2 MFAP3 MGAT1 MIA3 MICA MICAL1 MICB MIF MIOX MITF MLX MLXIPL MLYCD MME MMP1 MMP10 MMP11 MMP12 MMP13 MMP14 MMP15 MMP16 MMP17 MMP19 MMP2 MMP20 MMP24 MMP25 MMP26 MMP27 MMP28 MMP3 MMP7 MMP8 MMP9 MMS22L MOG MOK MPIG6B MPO MRAS MS4A1 MS4A2 MSH5 MSR1 MT-CYB MT-ND2 MT1A MT1E MT2A MTCH2 MTHFD1L MTHFR MTHFS MTNR1A MTNR1B MTOR MTPAP MTR MTRES1 MTRR MTTP MUTYH MYC MYH9 MYO16 MYO5C MYO9B MYSM1 NAA25 NADSYN1 NAMPT NAT2 NCALD NCR3 NCSTN NDST3 NDUFB6 NEDD4L NEGR1 NELFE NEUROD1 NEUROD2 NEUROG3 NFAT5 NFKB1 NFKBIA NFKBIL1 NFRKB NGF NHERF1 NLRP1 NLRP3 NOD1 NOD2 NOS1 NOS1AP NOS2 NOS3 NOTCH2 NOTCH3 NOTCH4 NOX1 NOX4 NPC1 NPHS1 NPHS2 NPPA NPPB NPY NPY2R NQO1 NR1H2 NR1H4 NR2E1 NR2F2 NR3C1 NR5A2 NRF1 NRP1 NT5C2 NT5DC1 NUCB2 NUDT1 NUS1 OAS1 OAS2 OAS3 OCA2 OGG1 OGT OLIG3 OLR1 OPRM1 OR2AK2 OR2L13 OR2L8 OS9 OSTM1 OTC P2RX7 P2RY12 PADI4 PAH PAPPA PARD6A PARL PARP1 PAX2 PAX4 PC PCBD1 PCIF1 PCK2 PCSK1 PCSK2 PCSK9 PCYT1A PDCD1 PDCD1LG2 PDCD2 PDE4D PDGFRA PDGFRB PDSS2 PDX1 PEA15 PECAM1 PEMT PGM1 PGM3 PGR PHACTR1 PHACTR2 PHEX PHF12 PHLPP1 PHOX2B PHTF1 PIGN PIK3CA PIK3CD PIK3R1 PIP4K2B PKD2 PKIB PLA2G2D PLA2G4A PLA2G7 PLAGL1 PLAT PLAU PLEKHH2 PLG PLTP PLXDC2 PNPLA3 POFUT2 POLA1 POLG POMC PON1 PON2 POPDC3 POR POSTN POU2F1 PPA1 PPARA PPARD PPARG PPARGC1A PPARGC1B PPIL6 PPT2 PRDM2 PREP PREX1 PRF1 PRKAA1 PRKAA2 PRKAB1 PRKAB2 PRKACB PRKAG2 PRKAG3 PRKCB PRKCQ PRKCSH PRKCZ PRKN PRNP PROCR PRRC2A PRRT1 PRRT2 PRSS16 PSD3 PSEN1 PSEN2 PSENEN PSMB1 PSMB5 PSMB6 PSMB8 PSMD9 PSRC1 PTBP1 PTEN PTGER1 PTGER2 PTGER3 PTGER4 PTGES PTGFR PTGIR PTGIS PTGR3 PTGS1 PTGS2 PTH PTH1R PTPN1 PTPN2 PTPN22 PTPRC PTPRN PTX3 PYGL PYY QRSL1 RAB5B RAF1 RANGAP1 RAPGEF5 RARA RARB RARG RASGRP1 RBM17 RBM45 RBP4 REG1A REG1B REG3A RELA REN RENBP RETN REV3L RFC1 RFX6 RGMA RGS1 RING1 RNASEL RNF130 RNF5 RNLS RNPEPL1 ROCK2 ROS1 RP1 RPF2 RPGRIP1L RPL24 RPS12 RSBN1 RUNX1 RUNX2 RXRA RXRB RXRG S100A12 S100A6 S100A8 SAA1 SAA2 SAT1 SCAF4 SCAP SCD SCML4 SCN5A SDC2 SDS SEC16B SEL1L SELE SELENOS SELL SELP SEMA6D SERPINA3 SERPINB13 SERPINB2 SERPINC1 SERPINE1 SERPINF1 SESN1 SETD7 SEZ6L SFI1 SGF29 SH2B1 SH2B3 SH2D4A SHB SHBG SHROOM3 SIAE SIK1 SIRPG SIRT1 SIRT2 SIRT3 SIRT4 SIRT5 SIRT6 SKAP2 SLC11A1 SLC12A3 SLC12A5 SLC13A3 SLC16A10 SLC17A5 SLC19A2 SLC22A1 SLC22A16 SLC22A2 SLC22A3 SLC22A4 SLC22A5 SLC24A5 SLC25A5 SLC29A3 SLC2A1 SLC2A10 SLC2A2 SLC2A4 SLC30A8 SLC47A1 SLC4A1 SLC5A8 SLC6A4 SLC7A13 SLFN12L SLURP1 SMAD1 SMAD3 SMAD4 SMAD5 SMOC2 SMPDL3A SNAP25 SNCA SNX3 SOCS1 SOCS3 SOCS5 SOD1 SOD2 SOD3 SORBS1 SORCS1 SORD SORT1 SOX2 SOX3 SP3 SPARC SPINK1 SPINK5 SPP1 SRD5A2 SREBF1 SREBF2 SRF SST ST6GALNAC4 STAT1 STAT3 STAT4 STK11 STX1A SULF2 SUMO4 SUOX SUV39H1 SUV39H2 TADA1 TAF1 TAF5L TAGAP TAP1 TAP2 TAPBP TBC1D4 TBP TBX21 TBXA2R TBXAS1 TBXT TCF20 TCF7 TCF7L2 TDRD9 TEAD1 TF TFAM TFB1M TFB2M TFCP2 TFPI TG TGFB1 TGFBR1 TGFBR2 TH THADA THBD THBS1 THRA THRB TIAM1 TIMP1 TIMP2 TIMP3 TKT TLR2 TLR3 TLR4 TMBIM6 TMEM18 TMEM212 TMEM217 TMEM63B TMPO TNF TNFAIP1 TNFAIP2 TNFAIP3 TNFRSF10A TNFRSF11A TNFRSF11B TNFRSF14 TNFRSF1A TNFRSF1B TNFRSF25 TNFRSF6B TNFRSF8 TNFSF11 TNFSF15 TNFSF8 TNNI3 TNXB TP53 TPH2 TPO TPT1 TRAF1 TRAF2 TRAF3 TRAF3IP2 TRAF4 TRAF5 TRAF6 TRDN TRIB3 TRPC1 TRPC4 TRPC6 TRPM6 TRPV1 TSBP1 TSC22D1 TSPAN8 TTPA TXN TXNIP TYK2 TYMP UBASH3A UBD UBE4A UBQLN1 UCHL3 UCP1 UCP2 UCP3 UGT1A10 UGT1A8 UMOD UMODL1 UNC13B USF1 USF2 UTS2 VAMP2 VCAM1 VDR VEGFA VGF VHL VKORC1 VLDLR VPS4B VTCN1 VTI1A VTI1B VWA7 VWF WASF1 WDR72 WFS1 WNT4 XBP1 XIAP XRCC1 XYLT1 XYLT2 ZAP70 ZBTB40 ZDHHC1 ZFAND6 ZFAT ZGLP1 ZGPAT ZMIZ1 ZNF236 ZNF300 ZNF407

Column: 12864_2017_3667_MOESM4_ESM.xlsx-Sheet1-Down_Syndrome
Caption: We retrieved from the literature [17–2**4**]  Total number of genes of each comorbid condition utilized for this study. Highlighted in blue are ASD sibling disorders. (XLSX 135 kb)
Genes (346): ABCA7 ADA ADAM10 ADAM17 ADAMTS13 AFP AIRE AKR1A1 AKR7A2 ALDH18A1 APOE APP ARHGAP4 ARSA BACE1 BACE2 BACH1 BDNF BHMT BIN1 BTG1 C4B C5 C9 CAT CBL CBR1 CBS CCDC6 CD2AP CD33 CD55 CDKN2A CFB CHI3L1 CHL1 CLU COL6A1 COL6A2 COL6A3 CP CPS1 CR1 CRELD1 CRLF2 CSF2 CXCL8 CYFIP1 CYP17A1 CYP19A1 DCXR DHDDS DHFR DNMT3B DRD4 DSCAM DYRK1A EBF1 EDN3 EDNRB EGFR EPHA1 EPHA3 EPHB2 ERCC2 ERG ESR1 ESR2 ETS2 ETV6 F3 FBLN2 FLT3 FMR1 FRZB GATA1 GATA4 GATA5 GFAP GJA1 GJB2 GJB3 GJB6 GLS2 GSTM1 GSTP1 GSTT1 HDAC9 HLA-A HLA-B HLA-DQB1 HLA-DRB1 HSD17B1 IDE IFNG IKZF1 IL10 IL1A IL1B IL1RN IL6 ITGB2 JAG1 JAK2 KCNE1 KCNE2 KCNJ6 KIT KMT2A KRAS LCN2 MAGI2 MBL2 MDM2 MDM4 MID1 MPL MS4A6A MTHFD1 MTHFR MTR MTRR MTX1 MYO9B NDUFB6 NES NGF NKX2-5 NOS3 NPY5R NR3C1 NR3C2 NR4A2 NRAS NRCAM NRG1 NRG2 NRG3 NRIP1 NRP1 NRXN1 NRXN2 NRXN3 NSF NSUN4 NTF3 NTF4 NTRK1 NTRK2 NTRK3 NTS NTSR1 NTSR2 OCA2 OLIG1 OLIG2 OPRD1 OPRK1 OPRM1 OSM OXT OXTR P2RX4 P2RX7 P2RY8 PAH PAPLN PAPPA PARD3 PAWR PAX5 PAX8 PBX1 PCP4 PCYT1A PDE10A PDE11A PDE1A PDE4B PDE4D PDE9A PDXK PDYN PENK PER2 PGR PICALM PICK1 PIK3CG PKP1 PLCB4 PLCD1 PLCD4 PLCG1 PLCG2 PLD1 PLD2 PLEKHG1 PMCH PNMT POMC PPP1R1B PPP3CC PREB PRKCA PRL PRLR PRNP PRODH PSEN1 PSEN2 PSMD9 PTN PTPN11 PTPRD PYY RAPGEF3 RAPGEF4 RASA1 RCAN1 RELN REST RET RFC1 RGS1 RGS2 RGS7 RIPK4 RORA RPP14 RPS6 RTN4R RUNX1 S100A10 S100B SAT1 SCN8A SCT SDC2 SDK1 SDK2 SET SGCE SGIP1 SHBG SHMT1 SHMT2 SIM2 SLC16A2 SLC17A6 SLC17A7 SLC18A1 SLC18A2 SLC19A1 SLC1A1 SLC1A2 SLC1A3 SLC1A4 SLC1A6 SLC1A7 SLC26A4 SLC26A5 SLC2A9 SLC5A4 SLC6A1 SLC6A11 SLC6A12 SLC6A13 SLC6A2 SLC6A3 SLC6A4 SLC6A5 SLC6A9 SLC7A4 SLITRK1 SLITRK5 SLTM SMOX SMS SOD1 SOD2 SORL1 SP4 SRD5A1 SRD5A2 SST SSTR1 SSTR2 SSTR3 SSTR4 SSTR5 STMN1 STS STX1A SYN1 SYNJ1 SYNJ2 TAC1 TAC3 TACR1 TACR2 TBX1 TBXT TC2N TCN1 TCN2 TEAD1 TFIP11 TGM1 THAP1 TIMP1 TLL1 TLR9 TMEM132D TMEM132E TMEM98 TMPRSS9 TNF TNFRSF21 TOR1A TP53 TPH1 TPH2 TRA TRH TRHR TRPM7 TSC2 TSPO TTC1 TTC3 TTR TYMS UBE3A UCN UCP2 UGDH USP7 VEGFA VIP VIPR1 VIPR2 WFS1 XRCC1 ZBTB21 ZNF804A

Column: 12864_2017_3667_MOESM4_ESM.xlsx-Sheet1-Encopresis
Caption: We retrieved from the literature [17–2**4**]  Total number of genes of each comorbid condition utilized for this study. Highlighted in blue are ASD sibling disorders. (XLSX 135 kb)
Genes (46): ASL CCR6 CD47 CRP CXCL1 CXCL8 DDIT3 EDNRB EGF EREG FABP2 FMO3 FOS FOXP3 FUT1 HADHA HIF1A HSPA5 HTT IL10 IL17A IL17D IL1A IL2 IL4 IL6 ITGB2 MTTP MUC2 NOD2 OCA2 PAFAH1B1 PMCH RORC SAA1 STAT3 TBXT TICAM1 TLR2 TLR3 TLR4 TLR9 TNFRSF11A TRAM1 TREM1 TTC7A

Column: 12864_2017_3667_MOESM4_ESM.xlsx-Sheet1-Epilepsy
Caption: We retrieved from the literature [17–2**4**]  Total number of genes of each comorbid condition utilized for this study. Highlighted in blue are ASD sibling disorders. (XLSX 135 kb)
Genes (717): ABAT ABCA13 ABCA7 ABCB1 ABCB4 ABCB6 ABCC1 ABCC2 ABCC5 ABCC6 ABCG1 ABCG2 ABI3BP ABLIM1 ACADM ACE ACP1 ACSL4 ACSS3 ADA ADAMTS16 ADCY1 ADCY2 ADCY4 ADCY5 ADCY6 ADCY7 ADCY8 ADCY9 ADH1A ADH1B ADH1C ADH4 ADH5 ADH6 ADH7 ADK ADORA1 ADORA2A ADRA1B ADRA2A ADRA2C ADRB1 ADRB2 AFAP1L1 AFF2 AGAP1 AGO1 AGRP AGT AKT1 ALDH2 ALDH5A1 ALDOA ALG9 ALK ALKBH3 ALOX5AP AMT ANKK1 ANO3 AP1S2 AP3M2 AP5Z1 APAF1 APC APOA4 APOE APOO APP AQP4 AR ARC ARHGAP11B ARHGEF9 ARID1A ARID1B ARRB1 ARX ASAH1 ASIC1 ASIC2 ASTN2 ATN1 ATP1A2 ATP1A3 ATP7B ATRX ATXN1 ATXN2 ATXN3 AXIN2 BAG6 BAIAP3 BANK1 BDNF BHLHE40 BHLHE41 BLK BRD2 C10orf88 C3 CACNA1A CACNA1G CACNA1H CACNA1I CACNB4 CACNG3 CALCRL CALHM1 CAMKK2 CAMSAP2 CBS CC2D2A CCDC148 CCL2 CD14 CD3E CD40 CD40LG CDH10 CDH13 CDH17 CDH7 CDH9 CDK5 CDKL4 CDKL5 CERT1 CGA CHAT CHD2 CHL1 CHMP2B CHRFAM7A CHRM3 CHRM5 CHRNA2 CHRNA3 CHRNA4 CHRNA5 CHRNA7 CHRNB2 CHRNB4 CLASP2 CLCN1 CLCN2 CLCN3 CLCN4 CLCN5 CLCN6 CLCN7 CLN5 CLOCK CMTM8 CMYA5 CNBP CNOT3 CNP CNR1 CNR2 CNTN4 CNTNAP2 COBL COL11A1 COMT CPA2 CPLX1 CPLX2 CPM CPOX CPS1 CPT1A CPT2 CREBBP CREM CRK CRKL CRP CSF2RB CSMD2 CSNK1D CSNK1E CSNK1G2 CSTB CTLA4 CTNND2 CTSD CUL4B CUX1 CUX2 CXCL8 CYFIP1 CYP11A1 CYP11B1 CYP17A1 CYP19A1 CYP1A1 CYP1A2 CYP1B1 CYP24A1 CYP27B1 CYP2A6 CYP2B6 CYP2C19 CYP2C8 CYP2C9 CYP2D6 CYP2R1 CYP3A4 CYP3A5 CYP7A1 DAB1 DAO DAOA DBH DCLK2 DCX DDHD2 DDR2 DEPDC5 DHCR7 DHFR DLG2 DLG3 DLX2 DMTF1 DNAAF4 DOCK3 DRD1 DRD2 DRD3 DRD4 DRD5 DYRK1A EFHC1 EGF EIF4E ELOVL4 ELP4 EMP1 EMX2 ENPEP EPHB1 EPHX1 EPM2A ERBB4 ESR1 ESR2 F2 F5 FA2H FABP2 FABP3 FABP5 FABP7 FADS1 FAN1 FAS FASN FASTK FAT4 FCGR2A FCGR3A FCGR3B FEZF1 FGA FGF14 FGF2 FMNL2 FMO3 FMR1 FOLH1 FOLR2 FOSB FOXG1 FOXO1 FOXP2 FREM3 FSHB FYN FZD3 GABARAP GABBR1 GABBR2 GABRA1 GABRA2 GABRA3 GABRA4 GABRA5 GABRA6 GABRB1 GABRB2 GABRB3 GABRD GABRE GABRG2 GABRP GABRR2 GAD1 GAD2 GBA1 GC GCH1 GCHFR GDNF GFRA1 GHSR GJA1 GLI3 GLRA1 GLRA3 GLRB GLUD1 GLUD2 GNAQ GNB3 GOLGA8H GPRIN2 GPX1 GRIA3 GRID1 GRIK1 GRIK2 GRIK3 GRIN1 GRIN2A GRIN2B GRIN3A GRIP1 GRK5 GRM1 GRM2 GRM4 GRM5 GRM7 GRM8 GRPR GSR GSS GSTA3 GSTA4 GSTA5 GSTM1 GSTM3 GSTM4 GSTT1 GZMK HAPSTR1 HCN1 HCN2 HDAC5 HEPACAM HLA-A HLA-B HLA-C HLA-DQB1 HLA-DRB1 HMGA2 HMGB4 HNF4A HNRNPU HOMER1 HP HSPA1A HSPA1B HSPD1 HTR1A HTR1B HTR1D HTR2A HTR2B HTR2C HTR3C HTR3D HTR3E IDH1 IDH2 IDO2 IFI44L IFNL3 IKBKE IL10 IL1A IL1B IL1R1 IL1RAPL1 IL1RN IL20 IL21 IL24 IL4 IL6 IL6R IMPA2 INHA INSR IQSEC2 IRF5 IRS1 IRS2 ITGAM ITGB3 ITIH1 ITIH4 KCNAB1 KCND2 KCNE1 KCNE2 KCNH2 KCNIP4 KCNJ10 KCNJ11 KCNJ3 KCNJ6 KCNJ9 KCNMB3 KCNMB4 KCNQ1 KCNQ2 KCNQ3 KCNT1 KCTD7 KDM5C KDR KHDRBS3 KIF3A KIR2DS4 KIR2DS5 KIR3DS1 KLK8 KMO KRIT1 LAMB1 LAMB4 LARGE1 LASP1 LAT LEF1 LEP LEPR LGI1 LGI4 LGSN LHB LHCGR LMX1B LSAMP LTA LTA4H MACROD2 MAGI1 MAGI2 MAOA MAOB MAPK8IP2 MAPT MARCHF6 MBD5 MBD6 MBL2 MC2R MC3R MC4R MCHR1 MDGA2 ME2 MECP2 MED12 MEF2C MEFV MEP1A MFAP4 MFSD8 MICA MLH1 MMP2 MMP8 MMP9 MPDZ MSH2 MSR1 MT-ATP6 MT-CYB MT-ND5 MTHFD1 MTHFR MTNR1B MTR MTRR MVP MYH11 NADSYN1 NAGS NAT2 NDE1 NELL1 NF1 NFATC2 NFE2L2 NFIL3 NHLRC1 NIPA1 NIPA2 NKX2-5 NLGN1 NLGN4Y NLRP3 NOS2 NPY NPY1R NPY2R NPY5R NQO1 NR1I2 NR3C1 NRG1 NRXN1 NT5C1B NT5E NXPH1 OPHN1 OPRM1 OR4B1 ORM1 OSBPL6 P2RX4 P2RX7 PABPC4L PAFAH1B1 PAH PAM PAPLN PAWR PAX5 PCDH19 PDCD1 PDE10A PDE1C PDE2A PDE5A PDE6A PDE6C PDYN PER2 PER3 PEX10 PGP PHF6 PHF8 PHOX2B PHRF1 PIGA PLD5 PMM2 PNPO POLG POLR3C POR POU6F2 PPARG PPP1R1B PRKCB PRNP PROKR2 PRRT2 PTEN PTGER3 PTK2B PTPN22 PTPRD PXK RALBP1 RASGRP1 RBFOX1 REEP5 RELN RHAG RHCG RNF213 RORA RORB SACM1L SCN1A SCN1B SCN2A SCN2B SCN3A SCN5A SCN7A SCN8A SCN9A SERPINA1 SERPINE1 SETDB1 SETDB2 SEZ6 SEZ6L2 SH3BGRL2 SHMT1 SIGMAR1 SIRT1 SLC17A8 SLC1A1 SLC1A2 SLC22A4 SLC25A27 SLC28A1 SLC28A2 SLC29A1 SLC29A2 SLC29A4 SLC2A1 SLC2A3 SLC4A3 SLC6A1 SLC6A11 SLC6A14 SLC6A2 SLC6A3 SLC6A4 SLC6A5 SLC9A1 SLC9A3 SLC9A6 SMARCA2 SMARCA4 SMARCB1 SMARCE1 SMC1A SMS SNAP25 SND1 SOD2 SORCS1 SORCS3 SPG11 SPG21 SPON1 SRPX2 ST3GAL6 STAT4 STK38 STS STX1A STXBP1 SV2A SV2B SV2C SYN2 SYNE1 SYNGAP1 SYT1 SYT11 TAP1 TBX21 TCN2 TGFBR2 TIMELESS TIMP2 TIMP4 TIRAP TLR4 TLR9 TMEM185A TMEM243 TNF TNFRSF13B TNFRSF21 TNFSF4 TOMM40 TP53 TPH1 TPH2 TPP1 TREX1 TRIM32 TRIP12 TRPA1 TRPC4 TSC1 TSC2 TSPAN12 TTR TUBGCP5 UBE2A UBE3C UBR5 UCN UCN2 UGT1A1 UGT1A3 UGT1A4 UGT1A6 UGT1A9 UGT2B7 UPF3B UPP2 UST VAMP2 VDR VIP VIPR2 VPS13B VPS33B VRK2 VWA8 WNT7A WWC1 XBP1 XIRP2 YWHAE ZBTB32 ZDHHC9 ZEB2 ZFYVE26 ZNF80

Column: 12864_2017_3667_MOESM4_ESM.xlsx-Sheet1-Fragile_X_Syndrome
Caption: We retrieved from the literature [17–2**4**]  Total number of genes of each comorbid condition utilized for this study. Highlighted in blue are ASD sibling disorders. (XLSX 135 kb)
Genes (171): ACKR2 ADO AFF1 AFF2 AGO1 AKR1C2 AKT1 AMH APC APOE APP AR ARC ARMCX2 ARSA ARX ASAH1 ATL1 ATN1 ATXN1 ATXN3 BBS9 BDNF BRCA1 BRCA2 C2 C5 C7 CA2 CAV1 CCDC6 CD82 CDH1 CDKN1A CELF1 CHD2 CPD CRHR1 CSH2 CTCF CYFIP1 CYFIP2 DGCR8 DLG4 DLGAP3 DMD DMPK DSE EEF1A1 EEF1A2 EIF2AK2 EPHB2 ERMAP ESR1 F8 FLNA FLVCR2 FMR1 FOS FXN FXR1 FXR2 G3BP1 G6PD GABRD GBGT1 GCNT2 GDI1 GFUS GPC3 GPHA2 GPR155 GPR162 GRK2 HDAC4 HDAC9 HOXA1 HPRT1 HTR7 HTT ID4 IDS IGF1 IL10 IL6 INHA JAG1 JAKMIP1 JUN KIT KRT8 LMOD1 MAOA MAP1B MAPK3 MECP2 MMP1 MMP9 MTR MTX1 NBN NDOR1 NDUFB6 NFYB NOS1 NR1H4 NR3C2 NRG1 NSD1 NUFIP1 OCA2 OXT PAH PC PIK3CA PITX2 POU3F4 PPP2R5C PRB1 PRDX2 PRKG1 PROM1 PRRC2A PSMB5 PSMB6 PSMB7 PTPN5 RAN RBM4 RCAN1 RENBP REST RFC4 RGS4 RIPK1 RLN3 RNF5 RPL10 RPLP0 RPS6 RPS6KB1 SCGB3A1 SHBG SIRT1 SLC10A3 SLC12A2 SLC1A2 SLC1A3 SLC6A4 SMN1 SNRPN SOX3 SPARC SRY ST6GALNAC4 STATH TARDBP TBXT TCEAL2 TH TIMP1 TMEM185A TNF TRAP1 TWIST1 UBE3A UNC13B WNT7A WRN YBX1 ZFY
